Paper: PMC10216460
Source: Rummagene, which extracts columns of genes from supplementary tables. Genes are given as human symbols even where the study used another organism, and not in the table's order.

Column: cancers-15-02801.pdf-2-Gene
Genes (5): CMTM8, MAL, MAL2, MALL, MYADML2
